Source: Rummagene, which extracts columns of genes from supplementary tables. Genes are given as human symbols even where the study used another organism, and not in the table's order.

Genes (101): AHR ANK2 ARC ARMC9 ARNT2 BAALC BCL2A1 CAPN3 CD109 CD55 CDKN2B CEP170 CHL1 CNIH3 CORO2B DCBLD2 DUSP5 DUSP6 ECHDC2 ECM1 EPHA2 ETV5 FAM89A FMN1 FOSL1 GAS7 GLUD1 HEY1 HPS5 HRK ICA1 IER3 IER5L INPP5F IRAK3 KIFC3 KRT18 KRT8 LINGO1 LOXL4 MCAM MCOLN3 MGST1 MICAL3 MITF MMP17 MOK MTG1 MTHFD2L MTHFS NEIL1 NID1 NRP2 NUPR1 OPN3 PCDH7 PCDH9 PEAK1 PET100 PHLDA1 PHLDB1 PLAG1 PLK2 POLR3G PPFIBP1 PRAME PTTG1 RASD1 RCAN1 RGS16 RGS20 S100A1 S100B SDC3 SEMA3B SERPINE2 SLC17A9 SLC20A1 SLC7A5 SNAI1 SNCA SNTB1 SNX10 SOX10 SOX5 SOX9 SPINT1 SPRED1 SPRY2 SPRY4 SRGAP2 SRGAP2B ST3GAL5 ST3GAL6 STK32A STRA6 STX2 THBS2 TNC TNF TYRO3
Column: 41467_2026_77149_MOESM8_ESM.xlsx-Figure_1-Figure_1C

Paper: PMC13627656
